Paper: PMC12011602
Source: Rummagene, which extracts columns of genes from supplementary tables. Genes are given as human symbols even where the study used another organism, and not in the table's order.

Column: Table1.docx-4-Up-regulated_mRNAs
Genes (7): C1orf105, CCDC200, EIF3CL, FBXO40, FN1, RIMBP2, ZNF385B

Column: Table1.docx-4-Down-regulated_mRNAs
Genes (6): ALOX12B, CCL23, MUC4, PREX2, PTGER1, RNF17
